Paper: PMC5721592
Gene lists read by software from the paper's tables and supplementary files (Rummagene). Names were converted to human gene symbols, whatever the organism studied; row order is not kept.

Column: 12915_2017_453_MOESM7_ESM.xlsx-Sheet1-Table_S3_Top_genes_showing_positive_and_negative_correlation_with_telomere_length_of_hESCs
Caption: regulation according to the top positive and negative correlation coefficient (Fig. 2b, Additional file **7**)  Top genes in the expression levels showing positive or negative association with telomere length of hESCs. (XLSX 9 kb)
Genes (14): UBQLN1, RPL38, RPS15, COMMD4, ATP5ME, SCN4A, ACTR3B, MSH6, TERF1, MELK, UTP11, GATAD1, AIMP2, SNRPD2

Column: 12915_2017_453_MOESM13_ESM.xlsx-Sheet1-For_Fig_1f
Caption: clustering [41] of telomere maintenance genes from GSEA (Gene Set Enrichment Analysis) (Additional file **13**)  Complete list of gene sets used in this study, including selected housekeeping, pluripotency and differentiation genes, and genes for PluriNet and telomere length maintenance from GSEA. (XLSX 14 kb)
Genes (17): FGF5, GDF3, ACTB, IFITM1, LIN28A, SOX7, DNMT3B, GAPDH, NANOG, REST, SOX2, SOX17, PODXL, MEF2C, PTMA, POU5F1, ZFP42

Column: 12915_2017_453_MOESM13_ESM.xlsx-Sheet1-For_Fig_3c
Genes (55): HAT1, SART1, EGF, ATM, SP1, RAD50, RIF1, MUS81, TEP1, PTGES3, DKC1, RTEL1, PPP2R1A, BCL2, PPARG, TERF2, MRE11, TERT, MSH2, XRCC6, TP53, RB1, PRKDC, PARP1, PLK1, TINF2, SMAD3, IGF1, TPP1, TGFB1, XRCC5, NOP10, SIRT6, MEN1, MSH3, PPP2R1B, SIRT2, SSB, RFC1, PRKCA, RAP1A, TERF1, PINX1, KRAS, ZBTB48, NBN, POT1, RAD17, PRKCB, PAX8, CHEK2, CHEK1, SLX4, CDK2, ACD

Column: 12915_2017_453_MOESM13_ESM.xlsx-Sheet1-For_Fig_4
Genes (297): TPX2, AIMP2, ERBB3, CHEK1, AATF, PMAIP1, GMNN, WRAP73, WDR33, PCYT1B, NTAQ1, SYNCRIP, POLD2, COPS3, PSME3, GEMIN6, BIRC5, PBX1, FOXO4, GOT2, ANXA2, MSH6, RUVBL1, PPM1B, KPNA2, PPAN, UNC119, MCM6, AURKA, NOP56, HSPH1, CDT1, LSM1, GAR1, NOP58, NUCLEOLIN, PRNP, GDF9, SNURF, SNRPN, LSM6, MCM5, SMN1, EXOSC9, SLC19A1, SEPHS1, GEMIN7, FKBP3, MCM10, CCNB2, DHCR24, CASP6, FUBP1, CCND1, TIMCC, FBP1, OTX2, CHEK2, LSM5, SUMO1, PSIP1, PIAS2, ARMC6, BUB1B, SRSF1, NME1, TGIF1, MUTYH, RAD51, PTMA, MSH2, PHGDH, BYSL, EXOSC7, NUDT1, CENPE, CCNA2, GEMIN2, HSPE1, PFDN6, PTPN6, NME1-NME2, ERCC5, PHF10, RFC4, TCOF1, RAD54L, PPID, CKS2, CRIPTO, TRAIP, CTBP2, RPA1, DDX11, FUS, PFN1, TP53, EXO1, MTHFD1, FEN1, NUP153, KPNB1, SRSF2, EXOSC3, SUPT3H, STXBP2, COPS6, SPAG5, RMND5B, POLQ, POLR1C, ZFP42, VASP, BLM, HMGB1, KAT7, ORC2, CCNE1, POLG2, STXBP3, GPRIN2, MBD2, PASK, GADD45A, SIGLEC12, MRPS12, MATK, CDK7, PAK3, XRCC5, MYBBP1A, SNRPB, MRE11, GMPS, SIRT1, SNRPC, HMMR, WDR77, SNRPF, RND1, TK1, TUBA3C, CEBPZ, CDC7, DIAPH1, DSCC1, KIT, MSH3, COIL, MCM3, VAMP8, SMARCAD1, U2AF1, LCK, HDAC2, TRIM28, TMPO, SRSF3, TDP2, HPRT1, SSB, PNP, POP7, ZNF593, DCTPP1, AURKB, STX3, PARP1, MYC, PHC1, LSM3, HSPD1, LRIF1, LSM4, PELP1, TRIP13, NFKBIB, NUP50, SNRPE, EPPK1, POLR1D, ORC1, BCL2, SET, SNRPA, NPM1, LUC7L3, CXADR, PSMD11, SOCS1, NACC1, PRMT5, PLPP2, RPP40, TNFRSF8, ARID3B, BCCIP, HNRNPAB, PXN, BAG6, ACTA1, RPA2, NPPB, NOC2L, POP1, HSPA9, HSP90AB1, SNRPD1, UNG, RASL11B, HMGA1, PCNA, STIP1, CDK1, MCM2, PSMA6, CKS1B, RFC2, ZNF165, DHFR, ANAPC1, ORC6, PA2G4, SP1, RCHY1, SMNDC1, STRBP, APOE, APEX1, RFC3, ZNF281, POP5, BIK, HSPA14, NLE1, HSPA8, TMSB4Y, NOLC1, CDC45, WEE1, DAXX, MCM4, ARL4A, TNNI3, PMF1, LSM7, RPA3, EWSR1, TARBP2, NANOG, SALL4, BRIX1, RECQL4, MYBL2, CDC25C, DPPA2, SMARCC1, PSMA3, ITGB3BP, MYB, ANP32A, WRN, CCNB1, HSPA2, ELAC2, HNRNPK, MT1G, TOE1, ATIC, BAK1, EXOSC8, GNL3, PNN, CHAF1A, HDAC1, PAK1, DNMT3B, MRM3, ANXA3, GRB7, RFC5, PHB1, CASP9, NTHL1, RBM14, RAD9A, MNAT1, HAUS1, RBPMS, TCERG1, DAZAP1, CDA, POLD1, POU5F1, GTF2H2, FBL, PLSCR1

Column: 12915_2017_453_MOESM11_ESM.xlsx-Group_1_vs_Group_2-Unnamed_0
Caption: comparisons (long vs. short, long vs. medium, medium vs. short) (Fig. 3b, Additional file **11**)  Differential gene expression in various groups based on T/R ratio and PluriNet score. (XLSX 307 kb)
Genes (274): KCTD11, MET, ABAT, CYP4X1, DAZL, GRK4, CADPS, COG4, CCDC40, MRM1, APBB3, NDUFB3, KCTD17, SLK, CELF4, GUCY2C, POU2AF3, IDNK, ANXA4, SLC27A6, GOLPH3, SLC44A3, KDM2B, ZNF358, RLN2, SHF, LRCH2, ERI3, WHAMM, PTPRO, HSD17B6, FBRS, VRK2, LOX, CADM1, IFIT5, GRIN2D, GABRG2, MT1F, PABPC4L, RHPN1, SNX33, ZFYVE1, ARHGEF4, NLRP7, GANAB, CNTRL, GCSAM, RNF32, SOX14, FSIP1, CCDC149, SACK1B, ZNF385B, MPP3, RC3H2, ZC3H12C, EIF2S1, GOLGA1, ECH1, FBXL17, KRT18, NRG4, KCNJ11, PRR3, DYNC1I1, MTMR7, SSH1, GPR37, CACNG7, NEURL2, NKX1-2, GSDME, LIPG, CYP27A1, HCCS, ZFP69B, MT1X, TTC23, TGFBI, GHDC, SULT1C4, SIAE, SH3BP1, MYH14, CD4, RGS20, BABAM2, ZNF311, NR2C2AP, ARHGAP4, NETO2, C1orf198, LOC728392, C22orf23, CBLC, FLRT2, CEP250, ST6GALNAC5, ARHGEF6, HDAC10, FZD4, RNF169, ST8SIA2, BBS12, PRIMA1, DORIP1, RPL36AL, TPD52L1, TMED3, ARNT2, CISD1, ID4, RPL38, PPP1R3D, ARHGEF17, RND1, TRMT112, GNL2, STYX, SPIB, CPLX2, RBM46, CDC42BPG, CLGN, LYSMD1, SLC5A12, PDE8B, AKAP3, CIART, TIGD5, ITGA3, KCNH7, POPDC1, COL2A1, CALM2, TINF2, ENO3, ATP6V1G2, GRM2, PARS2, ACTR5, ITGB1BP1, FKBP9, SULF1, TSHZ1, SLC4A11, LEFTY2, A2ML1, IFT140, FANK1, HS3ST3A1, KLF4, COLEC12, DACT2, TMEM79, HK1, KLF15, ZNF888, MEIOC, SLIT2, TAPT1, PGBD4, GGT6, CLDN1, MIB2, MYPOP, ANXA1, GAS1, IKZF4, TMEM134, EBF2, SLCO3A1, GPR137C, FBXO11, NEDD4, MTSS2, SGSM1, NTRK3, KBTBD3, H2BC21, CEP170, CHM, ARL4D, TMEM144, TCEAL9, SNRPG, RDM1, C4orf33, INKA2, ARSI, FLYWCH1, ADAMTS8, C19orf44, ADGRG6, RHOF, ASH1L, TRIM46, TVP23A, KCNC4, PALM, METTL25B, BCL6B, TLCD3B, FAXDC2, KIF26A, UBA1, MAGEA10, PRKCE, IFIT1, DPP4, GABRB2, ZNF385A, DMRTA1, DHX58, SNX29, PEX6, TRIL, ABTB3, ASB13, RIPOR1, RXYLT1, WDR12, PLK3, CIC, MATN3, C19orf84, LPIN3, BST1, PIANP, CDH9, RASAL1, MIEF2, RAB40B, ZFP3, FOXP1, PRRT2, ACCS, ANKRD33B, DSC3, ABCD1, IKBKE, LYRM9, AFF2, BCHE, MID2, NT5M, SYNJ1, CRYL1, SCARF2, SUSD3, C1orf116, TMEM187, P4HTM, OXTR, XRCC4, GATAD1, SLC16A4, NR1H3, ORAI3, NFKB2, CNRIP1, ZBED8, CLDND2, SNX32, TMTC2, EFHD1, LIN7A, ROGDI, RRM2, ADGRA3, AMOT, FZD8, ITGA1

Column: 12915_2017_453_MOESM11_ESM.xlsx-Group_2_vs_Group_4-Unnamed_0
Caption: comparisons (long vs. short, long vs. medium, medium vs. short) (Fig. 3b, Additional file **11**)  Differential gene expression in various groups based on T/R ratio and PluriNet score. (XLSX 307 kb)
Genes (616): NOX4, GFOD2, PAPLN, ZNF688, MYL10, OPHN1, FOXC1, SIAH2, ACKR3, RRAGB, CRPPA, GP6, HPSE, UVSSA, POFUT2, L3MBTL2, PIK3CD, HNMT, SLC25A45, AFG2A, CRX, INSYN1, VSTM4, SARS2, FAM227A, H3C3, TRMT9B, TMEM130, NDUFA3, NOS1, LRTOMT, LAIR1, TLCD5, AARS2, ZNF709, CHRNA7, DUXA, SLC4A1, KCNJ11, NXNL2, BAHCC1, ZNF160, L3HYPDH, TRIM65, HAVCR2, OSBPL2, STK32A, NEU1, KIAA0319L, DGKH, KCNJ5, PFN1, LDLRAD3, SWSAP1, MORC2, ZNF484, AXL, DZIP1, ABHD15, TAT, NEIL1, PPIL6, MYLK, TRIM58, MOG, FRA10AC1, PTRHD1, ZNF154, EXD1, RPS15, MEFV, EDARADD, LASP1NB, SLC4A11, LAMC2, PPARA, TIMM10, TSHZ1, SLC41A2, WHAMM, SLC43A2, PATE2, DSC3, TADA2A, KIAA0513, NDUFC2, SYNJ2, DSTYK, CDT1, A2ML1, LY6G5C, IDNK, MALL, ARPIN, CPM, SLC33A2, UBOX5, FOXH1, ALDH6A1, NCCRP1, SMIM31, TRIM46, AKR1D1, SGSM1, TGFBRAP1, KREMEN1, ODF2L, SAMD5, DKK3, TMX4, H4C3, DCX, GPR155, GPC3, FBXW8, CDH23, ZNF335, UNKL, NDUFAF8, AIPL1, RHBDL3, LMO4, GGCX, APOBEC3D, MCF2L2, LAMB2, ZNF530, ABCA13, ELAPOR1, NATD1, PHPT1, ALDH4A1, ADAT1, PXMP4, PHF12, IRAK4, UQCRQ, TCAF2, PRDM10, FXYD1, PTMS, SLC14A2, KCNAB1, NDUFS4, CFLAR, PSMB6, CD3G, ZNF610, CCR6, NCMAP, ST8SIA1, ADRA1A, KCNE4, CD84, TSGA10, CA13, KTN1, ASTN2, NXPE3, C19orf81, KLHDC4, FFAR4, TMEM212, GAS7, CPA4, CEP164, TMEM258, PANO1, NENF, NWD1, RIMKLA, SP100, ARGFX, ADGRG1, SEC14L3, MRPL41, EIF5A2, C1QTNF6, DUSP28, APOL6, TRIM22, KBTBD4, NDST3, POLH, FKBP9, CLEC2D, EIF3G, SYT15, TNFRSF9, MTMR12, UBE2V1, SLC24A4, RPL13A, TIMM8B, VPS54, EML1, MSRB3, ZNF287, LAYN, PLEKHG3, DOCK7, NDUFB10, CYP1A2, PIM3, PTPRJ, IGSF9, SOAT1, SCD5, ATCAY, COX20, CNKSR2, CYBA, KBTBD11, TTC12, SNRNP35, PRPF40B, PDE6A, DNASE1, ZNF865, IDS, RAB36, C15orf40, ITIH5, PARP15, AK7, GATD1, TIPE3, LAMTOR2, LYSMD2, MKRN2OS, NUGGC, TASOR, GARIN1A, ADAMTSL2, CEP135, TLCD2, ZNF846, FGFR2, TVP23C, EPS8L1, ZNF527, DLK2, LPAR1, MRI1, TBXA2R, UBXN1, SEC14L1, ATP5MC1, FOXA3, PPP1R1B, LIX1L, COX7A2, DERL3, SLIRP, DNAJC22, DPYSL5, PRRT3, ZNF555, RDM1, COX5B, GBP4, CDC14A, TMEM17, RBM39, ZKSCAN3, FCAR, NOL9, MYLK3, HEBP2, EFNA3, CACNB4, FUT2, CAV2, ZNF221, HCAR1, DAND5, EPCIP, ARF4, ABCA9, ZNF737, KCNJ3, FGF13, OR51E2, ARSA, INTS1, AP4E1, BCHE, SYNE1, GPR82, SPINT1, HTATSF1, DNAAF4, FASTKD3, DNAL1, TIMM13, RET, CHP2, RAB12, SV2B, USP51, IRAK1, DNAJC27, FXYD7, IL34, CEP85L, TIPE1, CCDC40, ZSCAN10, E2F7, PSTPIP2, ANKLE1, TMEM107, FST, CLDN16, ULK4, TMIGD2, NOL12, SLC35D4, TMEM106A, NYAP2, TENT4A, CHD3, RAB29, COA3, CCL5, ZNF713, NLRC3, COQ4, AMMECR1L, TRPV1, TEX9, ROMO1, TMC7, CCDC30, APOL1, ELAC1, ZNF785, SNRPD2, PTAFR, BBS12, GP2, GGT6, PRKN, LSM11, OLFML2A, POMP, NIBAN1, CCL22, ATP1B2, RPS6KA6, TRMT10B, RRM2, ENDOD1, GALNT15, EPHB6, SLC5A5, EIF3K, ZNF528, CDK19, ABL2, AATF, LPCAT2, NRIP3, HLA-DOA, CA5B, BLOC1S3, COX6A1, NDUFA13, NMNAT1, SMCR8, ZBTB10, SRGAP1, CARD6, KLC2, CNPY2, TNFSF15, ZNF674, FLG2, CAMSAP1, DSC1, ATP13A4, UQCR10, IL12RB1, SLC7A6OS, SRRM4, PRELP, OR7D2, CCDC198, ARSB, SLC36A2, TOMM5, SNX33, ENTPD6, RHBG, PAICS, ZNF821, SVOP, BNIPL, TMEM213, TLR6, SPIRE2, MAST3, TTF1, BCL2L15, TMEM120B, EXOG, KLLN, GNPTAB, IL31RA, ZNF716, PPP2R2B, MDK, CCBE1, PIGR, RBM43, MAGEA10, EXPH5, CHN2, ZNF773, ZBTB49, KLHL22, MED18, PCDH10, RASA4, RBMS2, CFAP300, COL9A1, SACK1B, ZNF264, MTG2, ATAD3C, MIDN, FGF5, BBS5, RAB27A, ARHGAP45, SLC16A7, DGKB, ZNF333, SEMA6C, SEC14L4, CLDN1, FZD2, MSL2, RNF175, TEX101, PLCG2, MS4A10, LYZ, FZD4, NDUFB7, ADAMTS17, NHP2, TUBGCP6, LUZP2, ZNF34, KIAA1614, CFAP418, NMT1, CD82, COPS9, SLC46A1, CCDC152, TRIM66, CLU, WDR91, RADIL, TMEM243, MTBP, APOBEC3F, PSMB3, WDR18, AFF3, MAOA, NR4A1, SYT11, MBD5, CHST6, ZNF789, C2, RBSN, PDE11A, TINCR, C19orf53, MRPL46, UQCC2, PRMT9, UGT2B15, PATL1, CYP4V2, TRIM11, PCDH11Y, NUDT19, KAZALD1, IBA57, PHLDB2, CCDC142, MPP1, TMA7, AGK, UPK1B, CDCP1, BCL7C, GRIK5, ATP1B4, CYP1B1, CASP8, ARSJ, TRIM4, FBLIM1, OPRM1, DYDC1, SCOC, POM121, DET1, ZNF554, TNNT1, NMT2, DYNC1I1, LUZP1, DGAT1, SFTPB, SMIM17, TBC1D25, PSME3IP1, MAPK13, SEMA4F, NOP10, TRAF3IP2, WDR97, GBP6, SLC16A4, TLR10, CD300LG, PCDHA9, SIRPB2, ABCB5, ELOVL7, LRRC25, PNMA2, PIGBOS1, ORAI2, ABCC9, ATP5ME, PSMA7, SSTR2, P3H4, NLRP12, PIP5K1C, ADM2, SLC9A4, NDUFA12, PDE4C, ARHGEF11, ARMC12, SPN, ZNF329, IFIT3, CES3, MAB21L3, ERVV-1, RAB11A, UTY, LAMA3, PIN1, ZNF566, ALG10, CNBD2, H6PD, MORN4, KCP, ZNG1A, ZYG11A, MPZL3, ZC3H10, NPTXR, ZNF514, REL, CEP170B, PET100, FOXL2NB, CACNG8, MYO5C, ZBTB8A, SSBP3, SPECC1L, UQCC3, IQANK1, TMC5, IL11, PLD5, TEP1, IFITM1, SACK1H, LNPK, CSGALNACT2, PPM1K, ELOB, PMEL, MLPH, VIPR2, RARRES2, STEAP2, MTSS1, MICOS10, MOCS3, SMN1, IKZF3, TFPI, HHLA2, PER2, ZNF471, QPCTL, TNFSF14, KITLG, CASP10
